Source: Rummagene, which extracts columns of genes from supplementary tables. Genes are given as human symbols even where the study used another organism, and not in the table's order.

Genes (13): MT-ATP8, MT-ND5, MT-ATP6, MT-CO1, MT-ND1, MT-ND2, MT-ND3, MT-ND6, MT-CYB, MT-ND4L, MT-ND4, MT-CO2, MT-CO3
Column: 12864_2025_11391_MOESM1_ESM.pdf-57-Unnamed_0

Paper: PMC11892183
